Paper: PMC7316632
Source: Rummagene, which extracts columns of genes from supplementary tables. Genes are given as human symbols even where the study used another organism, and not in the table's order.

Column: mv-v26-483.nxml--Gene_Symbol
Caption: RT–PCR, we examined DMRs containing one or multiple significant DMSs in these candidate genes (**Table 3**)  Selected genes with differential methylation and relative location of these CpG sites in the genesTGFBR3CXCL5TNXB−0.18ANGPT1PLEKHA7THBS1PITX20.60.38DAXX0.480.28TBX3−0.44−0.49−0.39−0.51NET1
Genes (8): PITX2 TBX3 CXCL5 TNXB DAXX PLEKHA7 TGFBR3 NET1

Column: mv-v26-483.nxml--Gene
Genes (10): ANGPT1 NET1 THBS1 PLEKHA7 CXCL5 TNXB TBX3 PITX2 TGFBR3 DAXX
